Gene lists read by software from the paper's tables and supplementary files (Rummagene). Names were converted to human gene symbols, whatever the organism studied; row order is not kept.

Genes (10): GAL, EEF1E1, UACA, TRAF7, BAX, DIABLO, LMTK1, FAIM, PDCD4, NFKBIA
Column: JEM_20091704.nxml--Gene_name
Caption: of numerous survival/neurotrophic and apoptotic/cell death–related genes, respectively, in ONC-injured retinae (Tables I and **II**)  Apoptotic/cell death–related genes down-regulated by PDGF-CCTRAF7FAIMEEF1E1UACAAATKNFKBIADIABLOPDCD4BAXGAL

Paper: PMC2856029
